Gene lists read by software from the paper's tables and supplementary files (Rummagene). Names were converted to human gene symbols, whatever the organism studied; row order is not kept.

Genes (20): ATP12A CALCA DGKB ENPP2 GLRA2 HAS2 ITGA1 KNG1 LIPC LRRK2 NEUROG3 OPRK1 PITX2 RPS2 SCN4A SIDT1 SLC16A4 ST8SIA6 TIE1 TIMP4
Column: Table_4.XLSX-Cluster2_GO_MF-Genes; Table_3.XLSX-Cluster2_GO_MF-Genes
Caption: list of GO terms for each cluster can be found in Supplementary Tables 3, **4**  GO terms associated with clusters in Figure 2 Day 9  Click here for additional data file

Genes (29): ACTA1 AHSG ATP1A3 BIRC7 CHRNA9 CIDEA CNTN2 CPNE9 ECEL1 ENPEP GJB3 GSC HOXB13 HTR6 LMOD1 MYBPC3 NR1I2 OBSCN PADI6 PAK6 PDLIM3 RBM47 SLC6A11 SLC6A2 SRMS STAB2 TPH2 VGF WNT10A
Column: Table_4.XLSX-Cluster3_GO_MF-Genes; Table_3.XLSX-Cluster3_GO_MF-Genes
Caption: list of GO terms for each cluster can be found in Supplementary Tables 3, **4**  GO terms associated with clusters in Figure 2 Day 9  Click here for additional data file

Genes (97): ABCA4 ABCC8 ANXA6 ART3 ATP1A2 BMP4 BMPR1B CACNA1G CASP4 CAV1 CFC1 CHAT COLEC12 CORT CPT1B CPXM1 CRB2 CRYZ CTDSP1 DDC DKK1 DNAH2 DOCK8 DRD1 DUSP5 ERBB2 EVPL FFAR4 FGFRL1 FMO2 FRMPD4 GRB14 GUCA1A HBEGF HMGA2 HPSE HSD3B7 IGFALS IL1R1 ITGA4 ITPR3 KCNAB3 KCNMB1 KCNS3 LDB2 LIFR LOXL2 LPGAT1 MADCAM1 NGF NKD2 NPC2 NPR3 P2RX1 PER2 PHYHD1 PIEZO2 PIK3CG PLPP4 POMC POPDC2 PTPRU RENBP RFLNA SEMA3C SERPINB9 SGMS2 SHH SHISA6 SKAP1 SLC14A1 SLC22A3 SLC24A5 SLC27A1 SLC35D3 SLC38A3 SLC38A5 SLC39A1 SLC5A9 SLC9A2 SLIT3 SMAD9 SMPDL3A SOCS3 SP7 SQOR STK26 SULF1 TCIM TGFB1 TGFBR2 TIPE3 TRPV4 TWIST1 WNK4 WNT16 ZDHHC2
Column: Table_4.XLSX-Cluster4_GO_MF-Genes; Table_3.XLSX-Cluster4_GO_MF-Genes
Caption: list of GO terms for each cluster can be found in Supplementary Tables 3, **4**  GO terms associated with clusters in Figure 2 Day 9  Click here for additional data file

Paper: PMC9254625
